Paper: PMC4977868
Source: Rummagene, which extracts columns of genes from supplementary tables. Genes are given as human symbols even where the study used another organism, and not in the table's order.

Column: 12957_2016_Article_964.nxml--Pathological_diagnosis
Caption: Between January 20**1**  Details of the patients at latest follow-upABCFDHDEGSBCCFOC
Genes (6): ABCB6 BGLAP CFTR ELP1 HTT PODXL2
